Paper: PMC7250707
Gene lists read by software from the paper's tables and supplementary files (Rummagene). Names were converted to human gene symbols, whatever the organism studied; row order is not kept.

Column: dmso-13-1793.nxml--Gene_Symbol
Caption: IL6, MMP3, INHBA, MMP1, VCAN, FGF7, PDGFRA, THBS2, IL11, and CYR61, respectively (Figure 3) (**Table 4**)  Function and Connectivity of the Ten Hub GenesIL6MMP3INHBAMMP1VCANFGF7PDGFRATHBS2IL11CYR61
Genes (10): CCN1 FGF7 IL11 IL6 INHBA MMP1 MMP3 PDGFRA THBS2 VCAN
